Source: Rummagene, which extracts columns of genes from supplementary tables. Genes are given as human symbols even where the study used another organism, and not in the table's order.

Genes (16): ACIN1 ALYREF CASC3 CWC22 IPO13 MAGOH PNN PYM1 RBM8A RNPS1 SAP18 SMG6 UPF1 UPF2 UPF3A UPF3B
Column: ijms-23-10375.nxml--EJC_and_NMD_Factors
Caption: factors are integrated dependent on physiological EJC function or cell context as shown in **Table 1**  EJC core and major peripheral components associated with functional roles in context of various EJC functions. Included are key references in which EJC component structural integration is detailedACIN1ALYREFCWC22eIF4A3IPO13MAGOHMLN51PNNPYMRBM8ARNPS1SAP18SMG6UPF1UPF2UPF3AUPF3B

Paper: PMC9499366
